Source: Rummagene, which extracts columns of genes from supplementary tables. Genes are given as human symbols even where the study used another organism, and not in the table's order.

Genes (15): UBC TMSB10 GAPDH CFB CEP43 ALDOA PPIA HMOX1 TUBA1B PKM MESD ADAM10 LDHA PML UBE2F
Column: 41598_2021_Article_85246.nxml--Gene_symbol
Caption: highly expressed mRNAs associated with survival was developed and validated as shown in Fig. **1**  The characteristics of the fifteen-mRNA signature related to RFS in the training set (n = 226, GSE31210)ADAM10ALDOACFBFGFR1OPGAPDHHMOX1LDHAMESDC2PKMPMLPPIATMSB10TUBA1BUBCUBE2F

Paper: PMC7955117
